Paper: PMC5819212
Source: Rummagene, which extracts columns of genes from supplementary tables. Genes are given as human symbols even where the study used another organism, and not in the table's order.

Column: 40168_2018_Article_415.nxml--Unnamed_0
Caption: least one first relative with biopsy-verified CD. Enrollment lasted from June 2006 to November 20**1**  Characteristics of the infants included in the studyControls (n = 10)C2C3C4C5C6C7C8C9C10dbMean (SE)CD cases (n = 10)CD2CD3CD4CD5CD6CD7CD8CD9CD10dcp value
Genes (16): CD2, C7, C9, CD4, MME, CD5, CD8A, C6, CD7, C3, CD6, C4A, CD9, C2, C5, C12orf57
